Paper: PMC10246000
Source: Rummagene, which extracts columns of genes from supplementary tables. Genes are given as human symbols even where the study used another organism, and not in the table's order.

Column: media-1.xlsx-Figure_1-Figure_1B_Males_Summary_data
Caption: presence of dye to confirm that no dye was transferred incidentally via cage surfaces (**Supplemental Data Table 1**)
Genes (8): C12orf57, C2, C4A, C5, C6, C7, C9, SUPT20H
